Paper: PMC12494905
Source: Rummagene, which extracts columns of genes from supplementary tables. Genes are given as human symbols even where the study used another organism, and not in the table's order.

Column: 41598_2025_17908_MOESM2_ESM.xlsx-Foglio1-Unnamed_1
Genes (16): STOM, ADD2, EPB42, RHAG, TMOD1, AQP1, SPAG1, SPTA1, EPB41, FLOT1, ADD1, ACTB, PRDX2, CYP21A2, FLOT2, ANK1
